Paper: PMC6240145 (part 13 of 16)
Gene lists read by software from the paper's tables and supplementary files (Rummagene). Names were converted to human gene symbols, whatever the organism studied; row order is not kept.

Column: EC-18-0329-s002.xlsx-OB_miRNA_targets-Unnamed_37
Caption: Supporting Data 1
Genes (294): NXN, CEP72, RIC8A, SCAF4, RHEB, CDC6, ZNF57, PRRC2C, COPZ1, ZNF592, SRM, KDELR1, SLAIN2, BNIP1, COLEC12, MSI2, ARID1A, NONO, OLFM1, SMCHD1, FBXW2, ATG13, RC3H2, ACKR3, MAP3K9, FOXP2, BMP2, TNRC6B, C18orf21, EEIG1, PDZD8, RRM1, KDELR2, TXNL1, NAT1, STAT1, COL5A1, ZNF296, HUWE1, USP7, TRIP12, CCNT1, ELOA, PTGER2, STARD7, MAP4, RNF44, PHB2, BABAM1, FOXA1, LARP1, DIMT1, HSP90AB1, RHOH, MED1, OCLN, GRB2, KCMF1, ARFGEF2, PRPF19, SERBP1, HOXA3, WDFY3, ZNF561, ZC3H11A, RNASEK, LAPTM5, TEAD1, POT1, RPL26, LONRF2, SNX11, ADGRL2, ACTB, TOM1L1, PAPSS2, USP10, PRKACA, COPS6, MEPCE, MPI, N4BP1, MAPK1, DHX15, RALGPS2, CAPN15, SLC7A1, TBC1D10B, SPINT2, WDR41, RPL27A, HSPA8, PLEC, ATP5F1A, MDGA1, ADIPOR1, AMOTL2, KIAA0232, DSP, FAT3, ADSS2, KRT80, PRKD3, CCT6B, PPIA, TAX1BP1, KDM4B, RAPGEF1, SLC15A4, MICAL3, EPC1, PSME3IP1, HSPB1, EPDR1, MYC, GPN1, DMPK, SMYD1, IPO4, ATP6V1C1, CSDE1, BAG3, CDC5L, RNF139, ZNF74, ZBTB42, NR4A1, RAB7A, ZNF503, SOX4, GABARAPL1, PES1, PIAS4, SACK1D, SPIRE1, KLHL21, SPOPL, TAB2, RHOB, PABPN1, RBM8A, ERGIC1, DDX20, CANX, HIVEP2, CCT3, NFAT5, FAM199X, WWC3, RTN3, BTG1, BMI1, PKMYT1, NOL6, HNRNPA2B1, ZNF620, SETD1A, SLCO5A1, UBE2M, SMC1A, EGR1, CAMTA2, NOP10, DPP9, AIG1, GPR137, ZNF532, MIER2, E2F6, H2AX, INSR, CTNNB1, ARL6IP4, BCOR, AAK1, MAD2L1BP, CXCL2, SLC1A5, SLC39A9, DAZAP2, CDH11, FEM1C, JUP, ADIPOR2, CYB5R3, TXNDC12, IQGAP1, IFITM2, BLMH, CDK10, XRCC5, PELI2, G3BP1, ATP5F1B, OS9, SKP1, HDHD2, XPO7, AGPAT3, EEF2, NXF1, BICD2, RNF40, PPIL1, RAB40C, EIF4G1, SNRNP200, ZFAND3, NFKBIZ, SNX2, STX3, PEG10, PPP1R3B, RPS29, SPEN, CCT5, PTEN, PRLR, FN1, BRD2, ANXA1, RSL1D1, DUSP4, SOCS4, EIF4G2, NUFIP2, TEX261, PPP1R15B, FBL, RBM4, SLC7A5, TMPPE, BZW2, MYOF, SIK1, GNG5, TSR1, HNRNPR, RAB14, FSTL3, SPRED2, SEC23IP, R3HDM4, DYRK1A, CDK6, SERTAD2, BRD3, FHIP2A, AGO1, GDI1, ARHGDIA, VAC14, SELENOS, TAPBP, MIA3, ZFP91, IRS2, NCKIPSD, MGAT4B, MAST4, DUT, MARCKS, PITX1, CEP85, PRR14L, GPS1, SETD1B, SREBF2, SGK1, EFNB2, MPL, ZNF292, SLC7A2, ZNF721, DUSP1, ARL6IP6, GTF3C4, SLC38A2, POMK, TXNIP, ZNF207, RIPK2, LBH, MIMS1, XPR1, ZC3H3, IFITM3, APH1A, OTUB1, RAB11A, PLP2, ETFDH, BRD4, DDB1

Column: EC-18-0329-s002.xlsx-OB_miRNA_targets-Unnamed_44
Caption: Supporting Data 1
Genes (558): TOP1, CREBL2, GAD1, FAM9B, MAPKBP1, INO80C, LCP2, KLF6, BBC3, SRRD, TPRG1, MBOAT7, EDA2R, VGLL3, GSK3B, MARCKSL1, SFXN5, CITED4, BTAF1, GDF11, LRFN2, HNF1B, TECPR1, CDKN1B, NOVA2, NAA35, KCNMB2, LPAR6, FAM184B, WWC2, TAB2, PTGER4, FAM161A, NEGR1, SKIDA1, TENM1, PTPRD, ARHGAP26, ENTPD6, TMEM14B, TRIOBP, FAM9C, PLA2G4E, B3GAT3, SRF, FAT3, ARK2C, FAM168B, GUCD1, CNGA4, TMEM161B, C8orf58, PTPRB, SNN, SIRPA, TSPAN33, ZBTB44, ALAS2, DENND10, ZNF217, PLEKHM1, FASLG, ATG4A, MARK4, ADD3, TLL1, HEG1, BNIP3L, MAP1A, AGPAT3, FTO, PDXK, TSPAN17, NEK4, ZCRB1, RC3H2, CNOT9, PLEKHH2, HAS3, SPATS2L, ZNF726, KLF8, TMEM121B, FBXW4, AP5M1, EIF4G1, CDS2, RASGRP2, ADAMTS6, SH3PXD2A, CDK17, NUTM2B, KRTAP5-9, CCDC160, POGZ, MKRN3, LONRF1, ABCC3, ERGIC1, ARHGAP32, MIA3, KRT80, BMP8B, KRTAP1-3, ACVR1C, INMT, SCN7A, IPMK, NCOA1, CTSS, STRADB, AP3S2, RAB3IL1, POMGNT1, RABGAP1L, MATN3, SEMA6A, NLN, TSC22D3, MYPN, DNAJC16, CRH, DISC1, RUBCN, WIZ, USP37, TBC1D30, REEP2, KLHL1, FLII, MPDU1, CTBP1, SEMA4A, CEP120, TMEM132B, DLC1, CFAP47, IFFO2, HACD3, KIAA1549L, CLCN2, FGFR1OP2, STC2, SCML1, DNAJC10, MIX23, SRI, CLTC, NAV2, STX6, NDST1, SMYD5, BHLHE22, SMARCAD1, TMED8, ACSL6, CENPT, DGKZ, VXN, DHX30, ROR1, TAB1, FPR1, SPECC1, MRPS22, SCML2, IL1R1, CDC42EP3, CYTH2, RBM26, PROX2, REPS2, KDM5A, ZXDB, TSHR, RBBP4, AVL9, IRF9, CPS1, HEMK1, POLH, ACP3, POLR3D, CIDEA, FRMD7, KLHL3, ZNF142, HEATR5B, DMTF1, SLC12A6, CLDN6, CDC14A, CLCN3, DND1, SLC4A1, FAM124B, IGFBP5, LMTK2, ZXDC, CAMK2B, NIPSNAP1, TNFRSF19, RBM48, HIVEP2, RABL2B, RNF2, NLK, CCT3, NAIF1, RAP1B, HERC3, RAP2C, CCT6B, ANKRD35, SLC26A9, GRIA1, MYO19, AMOTL2, NFATC2IP, ACER3, CALCR, ELP5, APC, RPS6KB1, KCTD21, ZNF595, KIF3B, SGO1, ZNF141, LMBR1L, COMMD7, DRC2, MPI, SSH3, MAPK1, BCL2L11, COA7, SKP2, PMM2, KIF9, MIDN, DALRD3, SPIRE2, ZNF22, POPDC1, AGPAT1, RC3H1, NDUFAF4, ELL, SUPT20H, GOLGA6L6, CBX5, ATP2B1, TMEM50B, DLGAP4, PHF20, HHIPL1, ZNF410, GRIP1, HERC2, TRIB3, MT1E, ZNF41, MYC, ACSBG1, EDA, LANCL3, ARL13A, MROH7, VPS53, TRABD2B, APBA1, PTHLH, PURA, GPR61, CORO7-PAM16, CCDC30, CDC73, PPM1G, THRB, KSR2, LAMC1, ARHGAP44, RANBP10, KAT6B, FMO1, SEMA7A, STX5, SECISBP2, IFNG, CD28, ADAM12, RBM11, LIMD2, JMJD6, CGN, SGCD, U2AF1, TAOK1, OTUD7B, INAVA, NRP2, CMTM4, KMT2C, AARS2, PRKRIP1, SHROOM2, FAM221A, PIM1, HIP1R, DRAXIN, GRAMD1B, SACK1F, ISM2, DBNL, PTPRF, RAB11FIP1, HSD17B4, PEX26, FGF11, RLIM, TCERG1, MAGI1, MBOAT1, RAB5B, GCNT4, DENND2C, SLC41A1, C6orf47, DTNB, KCNB1, RANBP17, SNTB1, CCNI2, DNAJB12, TNFRSF13B, MMAB, ZDHHC18, MSH5, ZXDA, USP18, EML4, PTGFRN, PRSS8, RNASEH1, CARD14, PHLPP2, PROX1, CCDC32, C1orf21, TRIM66, GTF2H2, DLG5, UGCG, MT1M, COX15, GRIK5, DTNA, FOXN1, CDK16, MAF, KAT6A, SIGLEC11, ATRX, USF3, SZT2, CYB5B, RAB18, SNIP1, PRKD3, GCNA, B3GALT5, PIGG, TMEM106A, PLXNA4, SCAMP5, ANO5, UBA6, ABRAXAS2, GINS2, USP2, VSTM4, DPP4, RALA, TIGD6, CD99, CDX2, NFXL1, PER2, ZNF519, AGTPBP1, FAM149B1, PITPNC1, NFASC, PLPPR4, PRMT2IP, DDX46, HNRNPA1, PTPMT1, UBE2D4, IL1A, FZD5, ADAMTS5, TTC17, GABRA4, GBA2, NEMP2, PDGFRB, TRPC4AP, GPATCH8, FBXO27, GALNT15, SLC19A2, SSR1, PPP2R5D, BZW1, XKR4, ZNF585B, ZNF24, ZMAT3, PLOD2, CHD5, AP2A1, BOK, PSD4, CHST4, ADM, LIPT2, DAGLA, NUTM2D, MAP3K9, TBXAS1, PHACTR1, KCNJ2, GDI1, LRRC20, MBD6, ADPRM, PRPF40A, EBF2, DYRK2, RINT1, ABCG5, SP140L, ROGDI, DNAJB2, S1PR1, NDUFS8, KCNK2, TSPOAP1, RTL4, NEUROD1, PHC1, SAFB, GBX2, TAF5, MATR3, ZBTB37, RBM27, ENDOV, ZNF697, MRO, PRIMA1, ATAD2B, MTHFR, CSF1R, SLFN12L, PRKCH, SBF2, CDV3, UQCC1, RAET1E, MLEC, TSPAN14, NCR3LG1, GNE, CCNI, CACHD1, SSTR1, NSD1, DENND4B, RNF11, SH3TC2, NEFM, SGPP2, APPL2, TAF7L, ACVR1B, USP54, MTCL2, KLK2, NKAIN2, MNT, MBP, CABP7, ORAI2, ADCY7, GTPBP10, MXI1, NUTM2A, ZNF654, ZNF430, RSPO3, GRIA3, PCYOX1, NAGA, BICD1, CCDC134, ARID5B, ZNF395, RER1, RNF138, IRGQ, ZCCHC14, ZMYND8, CISH, RSBN1L, IBA57, FUT9, ACTMAP, ADGRG6, ARFGAP2, TCF7, SEC14L5, SLC16A2, SRARP, WNT8B, PLCH1, KCNJ5, MBNL3, PRR14L, MOB3C, ZNF780B, DIAPH1, RRP8, NMNAT1, DACT3, AGPS, FREM2, NFKBIE, SERTAD1, PCDH10, TOR2A, C2orf72, PLCL2, ELP6, ADD2, LOX, CCR4, PADI1, DCP1B, MED13, TMEM115, EVX1, TRIM11, VCPIP1, FAM78B, DEDD

Column: EC-18-0329-s002.xlsx-OB_miRNA_targets-Unnamed_45
Caption: Supporting Data 1
Genes (557): CLTC, GALNT15, CDC42EP3, MTCL2, SGPP2, PCDH10, ZNF410, HIVEP2, MPDU1, ADGRG6, CCNI2, ZXDB, CENPT, PTPRB, LRFN2, TRIB3, BICD1, NOVA2, BMP8B, CCT6B, IRGQ, DGKZ, RAB11FIP1, RAB18, SRF, PLPPR4, U2AF1, USP54, TCF7, CLCN2, GPR61, PIM1, LMBR1L, PRSS8, PRKCH, XKR4, PITPNC1, GAD1, ABRAXAS2, RER1, ACVR1B, UQCC1, RAP1B, ENTPD6, HEATR5B, ACTMAP, ZMYND8, PRPF40A, CTBP1, ARHGAP26, ZNF142, TRIM66, SRRD, UBA6, HEMK1, ZNF726, ZXDA, ALAS2, ISM2, ROGDI, TSPOAP1, SMARCAD1, APBA1, ZCRB1, HAS3, LPAR6, UBE2D4, PTHLH, CCDC160, FASLG, NIPSNAP1, KRT80, PHF20, GCNA, REPS2, SRI, NMNAT1, GABRA4, DISC1, PDXK, MNT, NCR3LG1, C1orf21, GDF11, RABGAP1L, TCERG1, GBA2, CNGA4, BBC3, SAFB, NDUFS8, AVL9, KCNJ5, KLK2, FRMD7, MATN3, EVX1, DENND2C, LRRC20, AMOTL2, AGPAT3, GTPBP10, LCP2, SRARP, DPP4, CLCN3, ZCCHC14, PCYOX1, DCP1B, DHX30, GRIK5, SLC41A1, POPDC1, S1PR1, ARHGAP32, B3GALT5, TNFRSF13B, FGF11, SNIP1, KLF6, PIGG, ADPRM, SH3TC2, ATP2B1, RNASEH1, TMEM132B, NFKBIE, RAP2C, HIP1R, MTHFR, HHIPL1, ZNF22, GBX2, BOK, CIDEA, C2orf72, FBXO27, VGLL3, USP18, AGPAT1, ACVR1C, C8orf58, ZNF595, IFNG, MAP3K9, BCL2L11, DNAJB2, LIMD2, VPS53, NUTM2D, TNFRSF19, TRIM11, PDGFRB, CDV3, IFFO2, ACSBG1, CHST4, STX6, MT1E, TBXAS1, NSD1, NAGA, RC3H1, PLCL2, CSF1R, ADAMTS6, RBM27, SZT2, FAT3, PLCH1, DENND10, PHC1, SSR1, MSH5, MATR3, HEG1, AGPS, ZDHHC18, ZNF141, SHROOM2, CYB5B, PPM1G, PURA, FAM124B, TOP1, MMAB, PHACTR1, B3GAT3, TBC1D30, FAM78B, DNAJC16, CISH, LONRF1, FAM161A, CD28, DBNL, RC3H2, AP2A1, SKIDA1, TLL1, POMGNT1, TMEM161B, STX5, MOB3C, SMYD5, PLXNA4, TMED8, MAF, ACP3, PRIMA1, MARK4, GRIA1, SPATS2L, CCNI, ROR1, ATG4A, USP2, DTNA, PMM2, MBOAT1, MYPN, ADM, TAF5, CDC14A, SLFN12L, IL1A, ABCC3, GUCD1, TAOK1, TMEM106A, AGTPBP1, PTGER4, MARCKSL1, NCOA1, ARID5B, DLC1, ATAD2B, KCTD21, RAB5B, DALRD3, NEK4, EML4, DEDD, RALA, RNF2, SP140L, RBM26, KIF9, SEMA4A, KDM5A, CD99, EBF2, NFATC2IP, VCPIP1, CALCR, ACSL6, SLC12A6, MIX23, MT1M, KIF3B, IPMK, REEP2, GSK3B, SUPT20H, AP5M1, TMEM50B, KMT2C, AGO4, PTPRD, GPAT3, LIPT2, SKP2, VSTM4, ARL13A, DDX46, NEMP2, GPATCH8, FZD5, RASGRP2, ANKRD35, GNE, IGFBP5, MKRN3, PRMT2IP, STRADB, HERC2, INO80C, DNAJB12, FAM168B, GDI1, SACK1F, PPP2R5D, FMO1, DRC2, APC, MED13, TRPC4AP, CGN, ZMAT3, CHD5, FAM149B1, CBX5, DYRK2, THRB, BHLHE22, RAET1E, ZNF585B, GARS1, SNN, TRIOBP, SIRPA, SIGLEC11, CDKN1B, SLC16A2, ARHGAP44, KCNMB2, HNRNPA1, ZNF430, HACD3, CDK17, MBD6, POGZ, KIAA1549L, DNAJC10, COA7, RANBP17, SSTR1, INAVA, NFXL1, CDX2, ZNF780B, FLII, RSPO3, ZNF24, ZBTB44, TENM1, CNOT9, C6orf47, FAM184B, SBF2, PSD4, ZNF395, RBM11, CACHD1, MRPS22, PLEKHH2, MIDN, FREM2, CCDC134, NFASC, CPS1, PLOD2, GRIA3, LMTK2, PEX26, MPI, RBM48, SEMA6A, FPR1, NLN, NLK, SCN7A, PADI1, SEC14L5, CEP120, ARK2C, ORAI2, TAB2, CITED4, COMMD7, FOXN1, TSHR, GTF2H2, ADD3, SECISBP2, FGFR1OP2, TPRG1, KSR2, INMT, ENDOV, MAPK1, SCML2, CORO7-PAM16, GRIP1, TAB1, FBXW4, TOR2A, RANBP10, POLR3D, TSC22D3, TTC17, MLEC, POLH, RNF11, MXI1, PROX2, ZNF41, KCNK2, PRKD3, HSD17B4, APPL2, CCT3, FUT9, ZNF697, EIF4G1, MRO, BTAF1, ADAM12, KAT6A, LANCL3, TAF7L, FAM9C, SCML1, PTPMT1, KCNJ2, MBP, DAGLA, NAV2, PLA2G4E, LAMC1, SGCD, DIAPH1, WNT8B, KAT6B, KLHL1, AGO3, GINS2, CDC73, SNTB1, ELP6, DMTF1, SLC26A9, TRABD2B, CRH, CYTH2, ADD2, NDUFAF4, MAP1A, TECPR1, TSPAN17, KRTAP5-9, TIGD6, SLC19A2, DRAXIN, PHLPP2, SPIRE2, CCDC30, PRR14L, PROX1, WWC2, UGCG, SPECC1, VXN, SGO1, RABL2B, CMTM4, ATRX, SEMA7A, CLDN6, RUBCN, KCNB1, ZXDC, PLEKHM1, ZBTB37, TSPAN14, ELP5, MYC, ARFGAP2, RAB3IL1, ERGIC1, CREBL2, MAGI1, PRKRIP1, IRF9, CDK16, FTO, BNIP3L, NUTM2A, BZW1, IBA57, DTNB, GCNT4, MBOAT7, SH3PXD2A, KRTAP1-3, RTL4, DENND4B, SLC4A1, CTSS, IL1R1, ELL, USF3, STC2, CCDC32, KLHL3, NAIF1, CDS2, NRP2, FAM221A, HERC3, RNF138, NEGR1, ZNF519, RLIM, SSH3, ADAMTS5, DND1, CCR4, NEFM, MIA3, PTPRF, TMEM115, ZNF654, USP37, NUTM2B, TMEM121B, WIZ, CAMK2B, COX15, DACT3, ADCY7, DLG5, ABCG5, SFXN5, ACER3, MROH7, NAA35, MBNL3, NKAIN2, RBBP4, JMJD6, EDA2R, EDA, CARD14, RRP8, MAPKBP1, SCAMP5, DLGAP4, CABP7, AARS2, GRAMD1B, PTGFRN, RSBN1L, TMEM14B, SERTAD1, LOX, TSPAN33, FAM9B, AP3S2, NEUROD1, NDST1, RINT1, KLF8, PER2, ANO5, RPS6KB1, ZNF217

Column: EC-18-0329-s002.xlsx-OB_miRNA_targets-Unnamed_49; EC-18-0329-s002.xlsx-OB_miRNA_targets-Unnamed_50
Caption: Supporting Data 1
Genes (27): C3orf80, FAM153A, BRMS1L, SOX4, ZCCHC14, ZCCHC24, AMMECR1, BMPR2, SETD1B, TJP1, AMMECR1L, MSI1, SATB1, IL1RAPL1, PLCD1, FUBP3, SLA, MAP3K1, TLX3, TMOD2, ZBTB34, NXPE2, MAPRE2, NRCAM, DTD2, DCTN4, ZDHHC2

Column: EC-18-0329-s002.xlsx-OB_miRNA_targets-Unnamed_54; EC-18-0329-s002.xlsx-OB_miRNA_targets-Unnamed_55
Caption: Supporting Data 1
Genes (15): JMJD8, DNMBP, SEZ6L, MAP3K4, C2, RALGAPA1, FOXP2, SLC25A24, VIRMA, NTRK2, ZNF208, FANCA, GPR173, SOX17, ARK2C

Column: EC-18-0329-s002.xlsx-OB_miRNA_targets-Unnamed_59
Caption: Supporting Data 1
Genes (628): NAGK, DCUN1D1, ABHD16A, MUC19, MYO19, EEF1A1, TCTA, C1S, FNDC5, TNNI1, FASTK, HNF4A, ITIH1, GAN, HEMK1, MSL2, CATSPER1, MED28, MIER1, MTFMT, ELFN2, CEMIP2, NBPF20, KYAT3, SLC4A10, HHIPL1, FAM241A, RYR1, PDIK1L, TBC1D24, CYP2E1, RPH3AL, DHX37, LMBR1L, FLCN, CARMIL2, LIF, OXSM, NUTM2G, LRP5, ALG10, STRC, CNPPD1, STK4, ART4, SLC46A1, RBFOX2, RFFL, NTRK1, APOBEC3B, SPATA2L, CX3CL1, ARHGAP17, PANK1, DOK4, HERC2, PEX26, MARK4, ESRRA, PTPN23, ATXN7L3, LETM1, CAMK4, FRMD8, IFT122, ZNF284, IRX5, CRP, ARHGAP32, CACFD1, PTCD3, ARL10, PLCZ1, CYB561A3, PIM1, TLN2, PRAMEF1, RPP25, ZNF429, SMIM12, AKIP1, RBM28, HCK, RTN4RL1, OGDHL, NRXN2, SLC15A3, KCNT1, ZBTB39, PPM1H, RNF123, EIF1AD, ZEB1, VAC14, DNAL4, MMP24, LATS1, KY, SLC30A7, RABL6, H6PD, TADA2A, GPRC5A, SHCBP1, UAP1L1, ZNF286A, TOX4, SCN2B, TPM2, PRDM13, GRIN2B, RGPD8, THRA, AFMID, SLC6A6, HEXA, SLC67A2, NUTM2D, CYB5B, HAS3, DDX25, ABCC3, TMC6, DENND6B, CDK16, SACK1F, PREX2, KHDC4, RUNDC3B, CTSE, CDK5RAP3, FKBP10, CCDC127, PRSS22, IL17RC, RGMA, IFNAR1, ZBTB3, ZBTB40, AEBP1, RETREG3, DAPK1, UBFD1, SUSD6, PLD1, GABPB2, WDR91, DAGLA, WDR6, SUN1, DCAF1, SOBP, TEP1, GABRA3, YIPF4, TMEM39B, MBD5, SMG6, TMEM119, PSEN2, TMEM87A, SLC1A2, SHROOM3, NHSL3, TOP3B, PPIP5K2, SORL1, USP7, BAMBI, SOD2, CAMK2G, ETS1, PTCD2, RBCK1, FAM193B, IRF5, FRMPD3, CA12, TRAPPC10, USP49, AKAP13, CHCHD5, PARP3, KCTD13, AMY2B, ORAI2, NEURL4, SLITRK1, NRP2, ATP10A, ANGEL1, USP35, ORC4, CIITA, NAGLU, EPHB6, SLC29A4, ZNF462, CAMK2A, PCIF1, PLS3, ELOVL6, SPTBN4, TUBA1B, IGFLR1, GUCD1, SMUG1, MYO9A, LRRC59, VWA3B, NCR3LG1, NPLOC4, MSRB1, MAPKBP1, FCSK, PHKG2, PROM2, PELP1, DNHD1, PIGM, RAB15, TBC1D2B, IKBKG, ADORA2A, EIF4H, CARD8, BNIPL, HYDIN, ADAMTS18, PAQR7, CDIPT, HSPA12A, PCP4L1, HERPUD1, SRGAP3, PTCH1, ARMH4, GMPPB, CACNG8, LRBA, ATP1A4, G3BP2, ZNF76, RGS7BP, CD276, PSMD11, HAPLN1, MYO18A, NUDT19, ACACB, NELFCD, TMEM212, MICAL3, CPLX4, ASB6, GRM2, CRISPLD2, AR, RAPH1, GRM4, FOXK1, VPS13B, LEKR1, ZMAT3, KCNN1, ESR2, LTBP3, RNF217, TXNRD3, TSPAN7, IPO4, TOR4A, NEMP1, CAMTA1, PSAP, MAFG, STXBP1, SALL1, HPSE2, PCK2, CHRNA10, DRAXIN, PALLD, ZNF773, NOMO1, PTPN14, KMT2D, LTBP2, WDR49, SH3TC1, ZDHHC18, RGPD6, CLEC17A, MARCHF7, PIGZ, CFLAR, KIF26B, KLHDC4, RAB11A, MPDZ, ZFP36L1, PPP1R13B, IRF6, CFAP107, HAUS5, FGFR1, ATP2A2, RNF150, ARHGAP1, SLC35F6, CBX5, TFCP2L1, SESN1, TTC4, NEURL1B, ABI2, PPFIBP1, ATG16L1, MRPL27, ENPP3, ENGASE, ALPK3, MTMR14, JMJD7-PLA2G4B, LMO3, PKD1, USP15, ERG, ZNF821, ADAMTS4, POLR1A, ARMCX3, CADM3, SH3BP2, PLEKHG4B, LRRC47, ZNF610, RNF141, KNOP1, ZNF726, SH3RF2, SEC31B, KIF6, GALK2, KRT13, LRCH3, SCAP, SQSTM1, LEPROT, NDE1, SLC2A10, COL13A1, PSAPL1, AHSA1, CDK17, PLXNB3, TRPM8, PRRX1, ARHGEF37, SIRPA, TRPM4, ITSN1, ARMC5, TUBA1C, SEL1L, ATG16L2, MGAT5, CADM1, BCAR1, AP4M1, ADAMTS15, ZSWIM2, QSOX1, BTBD9, DTX4, LRRK1, APOBEC1, INO80C, GFOD1, ELAPOR1, CYP24A1, ICOSLG, CELF3, CYFIP2, MEF2C, TBXA2R, SERF1A, ZFAND3, COPS7B, SHISA6, DISP2, ARHGEF3, PDXK, BRCA1, PAEP, THADA, CFAP92, NHSL1, MNX1, NPRL2, ZBTB20, SLC48A1, RPL7L1, DDX6, HAS2, TPRX1, TAPBP, RPL15, KDM4E, RRM1, TM7SF2, MTHFSD, CSMD2, SLC35D1, NKX2-1, CARHSP1, EHMT1, GPI, CHEK2, MS4A2, SPIRE2, SCRN2, TECR, MINK1, GPR37L1, TAOK3, KCNC4, DRG2, SH3PXD2A, SLC52A2, CCNF, MAG, PRMT2IP, FUT3, TMED8, PPP1R16A, LIN9, LZTR1, STUM, LDLRAD3, PICK1, MIB2, PFAS, BICD1, FBXO44, TARM1, PKDCC, SMARCD2, TMEM86A, NBPF11, ADORA1, COL6A6, RASA1, DHX8, MTAP, LRRC25, RPS6KA1, NLGN2, PITPNA, SLC24A4, HTT, WDR97, MROH7, SFT2D2, BUD23, GPR62, MARK2, CACNB4, SENP2, MOG, FOXP4, IRGQ, ZNF445, TSPAN14, ANAPC15, POU2F1, ELOVL7, TMIE, CLMN, QPCTL, CLOCK, DOCK1, SCYL3, TNPO2, TMEM41A, SLC35F5, PRRC2C, PGF, NOMO3, SLC25A35, MED24, PFKL, ATP8B2, CLSTN1, MYEOV, SLC9A1, FBXL19, IL11RA, PARD6A, TMOD1, ADGRG3, AGPAT4, KIAA1755, RAET1E, PNCK, EIF6, ABL2, ALG1, PHF20L1, THAP2, MYO1G, PDE2A, VEZT, TRIM39, PPTC7, GFER, ZNF90, RUVBL2, AMT, ESS2, ATP2C1, SHC4, COG4, PGPEP1, AK4, RNF121, ADGRA2, GIPR, JUNB, PLEKHH1, MRPS12, KCNK3, SLIT1, RNF152, EDN2, MAPKAPK3, NEIL2, DTNBP1, FBXO11, DFFB, WT1, NRP1, VWCE, SLC12A8, TMEM50A, WDFY4, POLR2F, ATP6V0A2, DGKZ, VPS51, CRK, TATDN3, KPNA5, DGCR6, APOL6, TSC2, VPS35, OGFOD3, FPGS, PTK7, ZC3H7A, HSF4, F8, AAK1, NUP85, CLCN2, DAP, CD84, B4GALT3, KRTAP1-5, ZNF595, SIK2, RPL8, RXFP2, ARPP21, ZFYVE26, TANGO2, POLR3D, LIN7A, RC3H2, DERL1, ADAM33, VASH1, CS, TIMM10B, DNAI2, XKR7, FBXO32, TMEM120B, MMS19, RGPD5, ACOT11, PIK3AP1, ZNF850, TJAP1, KIAA1614, GPT2, NWD1, MYCBPAP, ZZZ3, ALG3, WBP2NL, ERBB2, VWA1, NECTIN4, CCL22, PTP4A2, PANX2, KBTBD12, CYP46A1, ASH2L, NOMO2, HERC3, SREBF2, KLC4, LDB3, VPS53, WNT9B, CARD19, RHCE, WDR62, PDLIM2, TICRR, ASAP1, WDR55, PCARE, PRSS21, EPS8L2

Column: EC-18-0329-s002.xlsx-OB_miRNA_targets-Unnamed_60
Caption: Supporting Data 1
Genes (623): PIM1, CADM3, CBX5, DAGLA, PPFIBP1, TMEM87A, HHIPL1, PTP4A2, RGS7BP, XKR7, VASH1, PDXK, BTBD9, OXSM, KCTD13, LEKR1, NPRL2, IFT122, COPS7B, HSPA12A, PIGZ, OGFOD3, CRK, ELFN2, CHRNA10, KPNA5, ORC4, ZBTB20, GRM2, MED24, ARHGAP1, RC3H2, RASA1, ELAPOR1, STUM, CCL22, FAM193B, TMEM39B, KCNN1, LRBA, MTHFSD, KIF26B, SUN1, PLXNB3, COL6A6, AEBP1, TAPBP, TARM1, MINK1, SLIT1, MROH7, MIB2, GRM4, CDK5RAP3, DNAI2, WBP2NL, ACACB, WT1, ETS1, MYCBPAP, PEX26, FASTK, LRCH3, SIK2, B4GALT3, MED28, LTBP3, MIER1, SLC30A7, JUNB, TRAPPC10, RNF121, CATSPER1, LDLRAD3, LRRC74B, DCUN1D1, ATG16L2, CFAP107, ABCC3, CYP46A1, EPS8L2, ARHGAP32, NEURL4, VWA1, HPSE2, APOL6, PCIF1, ATG16L1, LIF, RPL15, ELOVL7, BICD1, RABL6, SMUG1, ACOT11, ANAPC15, SPTBN4, PCK2, IPO4, PSAP, TJAP1, NOMO3, SHISA6, SLC29A4, LETM1, NECTIN4, CX3CL1, PFKL, KRTAP1-5, TAOK3, TMEM86A, RNF150, WDR6, PICK1, KIAA1755, GABPB2, RAET1E, ZMAT3, CIITA, DCAF1, JMJD7-PLA2G4B, SIRPA, ZNF726, ARMC5, PTPN23, MBD5, TSPAN7, ZNF610, SCN2B, RAPH1, SLC1A2, SHCBP1, CELF3, DISP2, GIPR, PLSCR3, HEMK1, CLEC17A, ANGEL1, TM7SF2, CAMTA1, NHSL3, PANK1, ATP8B2, ZFP36L1, DOK4, ARL10, ZBTB40, PARD6A, HYDIN, SREBF2, PLS3, HNF4A, THRA, PALLD, NWD1, PKD1, ALG10, COG4, HTT, STRC, RPL8, HEXA, SRGAP3, RPL7L1, CADM1, HERPUD1, SLC2A10, KBTBD12, BRCA1, MARCHF7, DNAL4, MRPS12, CD276, CCNF, BCAR1, RPP25, HAS3, AHSA1, SPIRE2, PCARE, ZNF773, USP49, COL13A1, TNPO2, GFER, NRXN2, SLC25A35, SENP2, PREX2, PRSS22, ABHD16A, TNNI1, TBC1D24, H6PD, VPS51, RAB11A, IFNAR1, CSMD2, NKX2-1, THAP2, MTFMT, VEZT, TRPM8, OGDHL, TMEM119, KLHDC4, ZBTB39, DERL1, PTCH1, AK4, NDE1, EIF1AD, SEC31B, PHKG2, MGAT5, SH3TC1, TMIE, DNHD1, PIGM, DAPK1, SLC35F6, PELP1, RPH3AL, ENPP3, DGCR6, ZNF76, ELOVL6, ADAM33, GAN, HERC3, WDR55, FRMD8, CYB5B, TXNRD3, PRSS21, MSL2, ABI2, PSMD11, HCK, CD84, SLC67A2, ASB6, PIK3AP1, SOBP, KRT13, TRPM4, TOX4, KCNC4, SHC4, KMT2D, MYEOV, RAB15, CRP, EIF6, CYB561A3, ADORA2A, IRX5, RGPD8, LRRC25, LMBR1L, TFCP2L1, CS, ARPP21, NTRK1, CHEK2, MYO18A, GPR37L1, TATDN3, INO80C, DAP, SLC15A3, CFLAR, CLOCK, EDN2, SLC52A2, CAMK2G, MMP24, USP15, ZNF462, CYP24A1, NRP1, RPS6KA1, CARD19, RNF152, ZNF429, SESN1, NUDT19, ITSN1, THADA, ALG3, SCRN2, TANGO2, PDLIM2, ADAMTS4, AP4M1, KYAT3, QSOX1, CAMK4, PGF, ARHGEF37, DTNBP1, RGMA, FOXK1, RXFP2, TUBA1C, RGPD6, SORL1, KIAA1614, AKIP1, ASAP1, FBXO44, DDX6, TMED8, WDR49, PPP1R13B, MPDZ, TIMM10B, DFFB, ARMCX3, GPI, CACFD1, DENND6B, QPCTL, CACNG8, MTMR14, IRF5, PARP3, SH3BP2, IL11RA, MSRB1, SLC12A8, TUBA1B, NUTM2D, SALL1, PDIK1L, TECR, PPM1H, ZFYVE26, TMEM41A, KIF6, RNF123, FBXO11, MRPL27, FRMPD3, ENGASE, AMY2B, ERBB2, RFFL, TLN2, FAM241A, USP7, HAPLN1, TPM2, AR, KDM4E, ADAMTS18, NCR3LG1, MAPKAPK3, ARHGEF3, PDE2A, WDR91, STK4, WDR97, PLD1, TCTA, PRDM13, EIF4H, IRGQ, PPTC7, APOBEC1, KCNT1, VAC14, GMPPB, ALPK3, FNDC5, CYP2E1, LIN7A, PAQR7, KCNK3, SH3PXD2A, LRRK1, AGPAT4, RYR1, YIPF4, CLMN, SH3RF2, IL17RC, PITPNA, ZEB1, RETREG3, ESS2, CFAP92, KLC4, DDX25, CPLX4, NPLOC4, SLC24A4, TSC2, RUNDC3B, FPGS, WDR62, TBXA2R, LATS1, ITIH1, SACK1F, NELFCD, MOG, CARMIL2, LEPROT, SMG6, SMARCD2, ZNF90, TOP3B, HERC2, PAEP, KNOP1, MICAL3, ADGRG3, SQSTM1, SUSD6, GFOD1, ORAI2, NEMP1, LZTR1, RTN4RL1, LMO3, RHCE, TRIM39, SLC4A10, NOMO1, FCSK, SLC6A6, KY, DHX8, MARK2, SFT2D2, ARMH4, MTAP, RBFOX2, DGKZ, GABRA3, DRAXIN, POLR2F, ESR2, TMEM212, CDK17, BUD23, FBXO32, KHDC4, IRF6, ICOSLG, ZSWIM2, CRISPLD2, CNPPD1, ABL2, TSPAN14, PKDCC, SERF1A, PTCD2, GPR62, GPRC5A, NEIL2, USP35, PRRC2C, ESRRA, CLSTN1, PRMT2IP, NUTM2G, APOBEC3B, GRIN2B, CA12, IGFLR1, ARHGAP17, TMEM50A, VWA3B, NAGK, CYFIP2, PLEKHG4B, PANX2, GALK2, PPP1R16A, RUVBL2, DHX37, FKBP10, LRRC59, SLC35F5, UBFD1, POLR1A, PROM2, RNF217, ATP2A2, SCAP, TPRX1, ALG1, NLGN2, LIN9, PPIP5K2, TBC1D2B, TMC6, ASH2L, PTK7, HAS2, ATP2C1, CARD8, ZFAND3, MYO9A, MAG, ZNF445, SLC35D1, PRRX1, ZDHHC18, CCDC127, ZNF821, VPS13B, BAMBI, MEF2C, AGO3, TEP1, G3BP2, LRP5, PTCD3, ADAMTS15, RRM1, CHCHD5, FGFR1, PSEN2, ZZZ3, MMS19, PRAMEF1, AKAP13, DOCK1, CLCN2, AAK1, ZC3H7A, NHSL1, HAUS5, PCP4L1, WDFY4, FOXP4, NRP2, TMOD1, LTBP2, POLR3D, TMEM120B, PHF20L1, WNT9B, PLCZ1, RNF141, MUC19, ZBTB3, EEF1A1, ADGRA2, SLITRK1, NEURL1B, SLC9A1, SEL1L, GUCD1, NUP85, GPT2, CTSE, PNCK, AFMID, SLC48A1, ZNF284, MAPKBP1, FBXL19, MS4A2, PFAS, SCYL3, RGPD5, VPS35, FLCN, VPS53, CDIPT, F8, RBCK1, CAMK2A, DRG2, BNIPL, AMT, NAGLU, SLC46A1, DTX4, ATP10A, PSAPL1, ART4, SHROOM3, CACNB4, PGPEP1, HSF4, UAP1L1, ZNF595, PTPN14, TICRR, SMIM12, EPHB6, LDB3, ERG, LRRC47, POU2F1, ADORA1, ATXN7L3, C1S, CARHSP1, MNX1, EHMT1, ATP6V0A2, STXBP1, MARK4, MYO1G, SPATA2L, RBM28, CEMIP2, VWCE, CDK16, ZNF850, TOR4A, FUT3, ATP1A4, TTC4, PLEKHH1, MAFG

Column: EC-18-0329-s002.xlsx-OB_miRNA_targets-Unnamed_64
Caption: Supporting Data 1
Genes (36): GHRL, ATP6V1B1, GOLGA6L2, PPIF, DLG5, C19orf81, TEX13B, SYNCRIP, PTS, ABTB1, CCDC61, DRC1, POLR1C, FBN1, TSLIG3A, CROCC, APOBEC3B, ERO1A, GPR183, LMX1B, TMEM154, NYX, GOLGA6L6, TSG101, WDR33, MED28, GPS2, U2AF1, EPO, CXorf66, USP39, LDB2, REX1BD, ZG16B, CCDC120, RAD52

Column: EC-18-0329-s002.xlsx-OB_miRNA_targets-Unnamed_65
Caption: Supporting Data 1
Genes (35): TEX13B, GOLGA6L2, NYX, TSLIG3A, EPO, C19orf81, REX1BD, U2AF1, PPIF, CCDC61, ZG16B, CROCC, CXorf66, DRC1, MED28, POLR1C, JPT2, TMEM154, LMX1B, APOBEC3B, GPR183, FBN1, CCDC120, ABTB1, SYNCRIP, USP39, ATP6V1B1, GHRL, ERO1A, TSG101, LDB2, WDR33, PTS, DLG5, RAD52

Column: EC-18-0329-s002.xlsx-OB_miRNA_targets-Unnamed_69
Caption: Supporting Data 1
Genes (527): IFT172, BCCIP, MACC1, HBP1, GSDMC, USP24, FAM217B, NR3C1, UBE2W, CDC50B, PRKRA, DLG2, CPSF7, TMEM175, TCTN3, EXOC8, HOXD13, MED1, TINF2, MIP, CD160, WFIKKN2, HFE, ZNF589, GPX6, SLC7A1, GPR176, INSC, UBP1, DNPEP, NEDD9, POLR2G, EDRF1, ANKRD39, MAP3K9, SSH2, ENDOU, NCKAP1, NFAT5, PSME3, PCDHA8, ALG14, PGM2, NUDT12, CXorf65, ZNF257, CELSR2, B3GALT4, HCLS1, MAP4K2, STAM, ZFYVE1, KCMF1, ABRAXAS1, GPR151, BCL9, NAIF1, ZNF324B, KLF3, UBE2J1, RAB21, TMEM117, ZBTB25, FUT9, MED13, CSGALNACT1, HTR5A, NOL4L, RAD51AP1, GDPD2, UCHL5, TAT, STK3, NMNAT2, APOLD1, DENND4C, SHISA7, PLXNA4, SCAI, ZBTB43, CALCOCO1, NIPA2, DCP2, CBX5, TMED5, MED24, DRP2, DUOX1, SERINC5, HGSNAT, TNFRSF14, SESTD1, TP53TG3B, CNTLN, XPO1, IKZF2, BEST1, COMMD5, GPR173, KLRG1, PDYN, SAV1, ARFGEF3, HACD4, NHEJ1, PPARG, GLIPR2, FBXO45, ARHGEF12, RASSF1, HMGB3, MRPS18B, PRR23E, PTPRK, SPATA12, FKBP5, TUBE1, RIC3, PBXIP1, PHF6, FYCO1, SCAF4, ALDH9A1, POU3F3, PBK, SALL2, PAEP, FLT4, HAPLN1, INPP4A, GRSF1, PCDHA11, EYA4, ZNF493, MOK, TCF12, NAPA, TRPV3, RNF24, IL13RA1, PLAT, PCDHAC1, S1PR1, SLC16A2, FOXP2, TBR1, KLHL4, ASPA, LUZP1, AMOTL2, FIGN, LRRC70, CYFIP2, LRRC36, DDX23, LONRF2, LY6K, DNAH3, PBX2, SLC46A3, CNGA3, SEMA7A, SLC35F1, PFAS, SLC25A35, BAAT, ING3, AR, OPN4, TP53TG3, NPTX2, SCP2, NDRG1, KRT40, ZNF117, ZNF343, AGER, PABIR2, HIF1AN, CCDC50, SRRD, RTL5, GXYLT1, TNR, CCDC127, BRAF, NRAS, POU2F2, GABRB2, PRKAG1, ZFC3H1, LRRC15, RNF145, ZNF280D, PMP2, DCP1B, SLC25A36, PLA2G2F, PCDHA13, LRRC10, TMOD2, NRN1, SMG6, C1orf198, ZNF730, FBXO31, DST, DERL2, TBCK, ZNF418, LBP, DHRS2, TUBG1, KDM3B, SLAMF1, RNASE3, ATG16L2, ATP12A, ELFN2, UBXN4, CACNA1B, MS4A13, IFIT5, FAR2, PIGT, DOP1B, HAS3, TMPRSS7, C19orf84, CA10, SPDL1, TLK1, HUWE1, RGMA, LUZP2, PCDHA10, GREB1L, CEP192, ATRX, SYCP2L, PIP5KL1, CCDC178, SHTN1, SIRPB2, MYH15, STX5, CHCHD5, PCID2, TBC1D15, PCDHA2, SLAMF7, PITPNA, FGF17, ADAM28, ATP6V1H, AMMECR1L, ZGRF1, PCDHA1, CCNL1, TCP11, PRKAR2A, INA, PCDHA7, CCDC149, USP34, MBNL2, SSRP1, SKIL, NRG1, ZNF107, SNPH, GIN1, DMAC1, TMEM39A, PPP2R3A, DOK3, BAZ2A, UGT3A1, ALG3, ANKRD18B, PCDHA12, NUP37, BCAP29, TMEM221, RNASE2, HOXC10, LDB3, CHRM2, ATP2B1, DPH3, LLPH, FCRL5, CD200R1, C1orf105, RHBDD1, CACNA1E, C12orf71, CLVS2, DNM3, TRPA1, IGSF5, ZNF773, PCDHA3, CACNG3, IGSF9B, ST8SIA3, FUT8, VWC2, TP53TG3D, FAM168A, NTPCR, SCN9A, IDE, TAP2, TGFBR3, TPP1, TAOK1, XCR1, DICER1, KIAA1549L, AREL1, CSTPP1, BRK1, ZNF91, SIX1, POFUT4, SLC1A5, TMEM150A, ZNF92, NKAIN2, PRICKLE2, NT5C1B-RDH14, KAT7, CDC42BPA, RASA4, EPS15L1, CACNB4, H2BC15, YBX3, ERI2, PDIA3, TSPAN14, UBE2QL1, ZFYVE26, BCAT1, KIF1C, RCL1, LARP4B, PCDHA6, GRIK3, PGR, DCAF11, THNSL1, SAP30L, DBF4B, IPO5, TLCD3B, NSD2, ATP8B1, SV2A, FMNL3, TCP11X2, ADCY10, SPIN3, APC, PAG1, ANKRD6, WNT5A, MYSM1, RNF217, HIPK2, WHR1, LDOC1, C16orf86, KMT2C, FBXL5, CDC42BPG, GABRA6, TP53TG3C, B3GLCT, HAPSTR1, CDK17, INTS6, PPIE, ABCG2, YAE1, TMUB2, ADCYAP1R1, MEIS2, FAP, NCR3LG1, EEF1AKMT1, MAST4, LSM7, OTUD6A, CD109, NCK1, IMPDH1, RACGAP1, MAPKBP1, E2F2, ANKRD36C, GDF5, SLC22A13, TMEM50A, CSRP3, GRIN2A, TSLP, TAF9B, SLC24A2, CMTM3, UBE2L3, DAB2, ZNF483, CDH6, SLF2, GJA4, VPS13B, RAB3B, SPAG16, ZNF430, NT5C2, PALM2AKAP2, LEPROT, ZNF721, TNS1, URGCP, PCDHA5, NR2F6, PHACTR2, CHSY3, CPEB2, KLHL29, ZNF652, ALDH1L2, FBXO24, SLC35A5, ZNF638, EPM2A, CD84, KANK2, ARPIN-AP3S2, HSPBAP1, ZNF708, ERGIC2, SNX27, KNL1, CNKSR3, IKBKG, POMGNT1, RUNX1T1, SERPING1, COG4, HPDL, MON2, KSR2, NEBL, KLHL24, GSTM2, E2F8, ZNF626, BTN3A2, JAZF1, LAS1L, PPARGC1B, RABGGTA, SAMD12, SLC47A2, GFRA1, LGALS16, GFI1, UGGT1, GULP1, ZBTB39, RRAS2, ADPRH, MAPK11, TXNDC16, IGF1, CCDC14, BTBD7, FOXJ2, MRPS22, ZNF138, SYT16, OSBP, GALNT16, SEC62, PGRMC2, ERCC4, ZNF527, CD5, PCDHA4, SLCO5A1, CD302, RHOA, IL17RE, PKP4, SNX1, TOP1, KRI1, RYR3, ZNF676, PSMG4, PCDHAC2, ATG14, ZBTB37, FAM167B, SIAH3, PURB, TRMT1L, UNC5D, HOXC13, CASC3, ITGA1, PTP4A2, SLC25A17, ZNF677, TTL, ACP6, ELF3, LYPLA1, OPCML, TRANK1, ITPRID2, DCAF8L1, ZNF726
